Gene lists read by software from the paper's tables and supplementary files (Rummagene). Names were converted to human gene symbols, whatever the organism studied; row order is not kept.

Genes (18): MMP10, MMP12, MMP13, MMP14, MMP15, MMP16, MMP17, MMP2, MMP20, MMP23B, MMP24, MMP26, MMP27, MMP28, MMP3, MMP7, MMP8, MMP9
Column: ijms-23-06894.nxml--MMP
Caption: Thus, substrate affinity and molecular structure represent the common basis for their classification (**Table 1**)  Classification of matrix metalloproteinases and their role in pulmonary fibrosisMMP-1MMP-2MMP-3MMP-7MMP-8MMP-9MMP-10MMP-11MMP-12MMP-13MMP-14MMP-15MMP-16MMP-17MMP-19MMP-20MMP-21MMP-23MMP-24MMP-25MMP-26MMP-27MMP-28

Paper: PMC9267107
